Paper: PMC7693339
Gene lists read by software from the paper's tables and supplementary files (Rummagene). Names were converted to human gene symbols, whatever the organism studied; row order is not kept.

Column: viruses-12-01219.nxml--GeneSymbol
Caption: stress. Our analysis revealed 19 upregulated genes, which are listed in Table 5 and **Table 6**  Differentially expressed genes (DEGs) during infection with ZIKV Polynesia at 72 hpi, which were annotated to GO-term ”response to endoplasmic reticulum stress”XBP1EIF2AK2ASNSTRIB3DDIT3ATF3HERPUD1PPP1R15AFBXO6CHAC1
Genes (17): BST2 CH25H CXCL10 DDX60 HERC6 IFI44 IFI6 IFIH1 IFIT2 IFITM1 IFNB1 ISG15 MX1 OAS1 OAS2 OASL SAMD9L

Column: viruses-12-01219.nxml--DEG
Genes (10): ASNS ATF3 CHAC1 DDIT3 EIF2AK2 FBXO6 HERPUD1 PPP1R15A TRIB3 XBP1
